Gene lists read by software from the paper's tables and supplementary files (Rummagene). Names were converted to human gene symbols, whatever the organism studied; row order is not kept.

Genes (9): ADORA1, ADORA2A, ADORA2B, ADORA3, DRD1, DRD2, DRD3, DRD4, DRD5
Column: 13052_2024_Article_1776.nxml-Table_3-Gene; 13052_2024_1776_MOESM1_ESM.docx-0-Gene

Paper: PMC11520374
